Paper: PMC7725017
Gene lists read by software from the paper's tables and supplementary files (Rummagene). Names were converted to human gene symbols, whatever the organism studied; row order is not kept.

Column: etm-21-01-09517.nxml--Gene_MOI
Genes (67): ERCC6L2, IKBKB, PGM3, KMT2A, ATM, SMARCAL1, TPP1, TGFBR1, TBX1, ERBIN, STAT3, DNMT3B, LIG1, KDM6A, BCL11B, SKIC2, SEMA3E, ZBTB24, RTEL1, POLE2, CTC1, FOXN1, FAT4, ZNF341, NHP2, IL6ST, WAS, STN1, DKC1, NSMCE3, RNF31, TTC7A, TINF2, TERT, WRAP53, GINS1, NBN, STAT5B, IL6R, SAMD9, SKIC3, EXTL3, SP110, NFE2L2, NOP10, MYSM1, CARD11, WIPF1, PARN, MTHFD1, RNF168, EPG5, CHD7, CCBE1, STIM1, TGFBR2, PMS2, CDCA7, POLE, SPINK5, SLC46A1, HELLS, ARPC1B, TCN2, PNP, MCM4, ORAI1
